Paper: PMC2946523
Source: Rummagene, which extracts columns of genes from supplementary tables. Genes are given as human symbols even where the study used another organism, and not in the table's order.

Column: v1.xml-Table_2-Peak
Genes (12): UBA7, C7, DIO2, MAB21L3, C3, C5, C4A, C9, C12orf57, ACKR2, C2, C6
